Paper: PMC11807950
Source: Rummagene, which extracts columns of genes from supplementary tables. Genes are given as human symbols even where the study used another organism, and not in the table's order.

Column: 12672_2025_1916_MOESM11_ESM.xlsx-Sheet_1-x
Genes (17): ADO, CD160, CD274, CD276, CD36, CD47, CD96, CTLA4, HAVCR2, IDO1, KDR, LAG3, PDCD1, TGFB1, TGFBR1, TIGIT, VTCN1
